Paper: PMC10332319
Gene lists read by software from the paper's tables and supplementary files (Rummagene). Names were converted to human gene symbols, whatever the organism studied; row order is not kept.

Column: Table1.docx-0-Gene
Genes (10): ADA2, ATP6AP1, CD40, CTLA4, CXCR4, LRBA, NFKB1, SKIC3, TNFRSF13B, TNFSF12
